Paper: PMC4756397
Gene lists read by software from the paper's tables and supplementary files (Rummagene). Names were converted to human gene symbols, whatever the organism studied; row order is not kept.

Column: 13059_2016_871_MOESM2_ESM.xlsx-Table_S5-Unnamed_2
Genes (376): AAR2, ABAT, ABHD3, ABHD5, ABHD8, ACACB, ACER3, ACSF2, ACSS1, ADAP1, ADGB, AFF1, AFG1L, AGBL2, AGPAT3, AGPAT4, AGRN, AIP, ANKRD11, ANKRD23, ANKRD33B, ANKRD44, ANKS1A, ANO10, ANXA4, AP1S3, AP2A2, APC2, APPBP2, AQP5, ARHGEF10, ARHGEF17, ARHGEF3, ARID3A, ARID5B, ARIH2, ARL6IP5, ARPP19, ASAP1, ATP8B3, B3GALT4, BARD1, BBLN, BTBD2, C1GALT1, C2CD2, C6orf47, C9orf50, CAMTA1, CAPZA2, CAPZB, CARHSP1, CCDC134, CCDC150, CCSER2, CD81, CELF1, CFAP73, CHCT1, CHD1L, CHRD, CHST2, CIMIP2C, CLEC11A, CNNM4, CNOT9, COL9A3, COLGALT1, COQ8A, CORIN, CPNE2, CPNE9, CPQ, CTDSP2, CTSZ, CYB5R1, CYFIP1, CYP27A1, CYP2F1, DCDC2B, DCTPP1, DDAH2, DEGS2, DIP2C, DLEU7, DLL1, DMWD, DNAAF5, DNAH7, DNASE2, DNPEP, DOCK4, DOK4, DPYSL2, DRAXIN, DUSP1, EAPP, EEF1AKMT1, EFHC2, EFHD1, EFNA2, EHD4, EIF4A3, ELL3, EMILIN3, EPAS1, EPHA2, EPHB3, EPHX1, ERN1, ESAM, ETV6, EXOC4, FAH, FAM120B, FAM20B, FAM219B, FAM78A, FAXDC2, FBRSL1, FBXO2, FCHSD1, FHAD1, FNIP2, FOSL2, FOXJ2, FOXK1, FOXK2, FOXN3, FSCN1, FSTL3, FTO, FUCA2, FUT4, FYCO1, FYN, GALNT13, GALNT15, GALNT2, GAREM1, GBE1, GFPT2, GNB1, GNB2, GRID2IP, GRK2, GSTP1, GSX2, H1-0, H6PD, HAPSTR1, HDAC4, HDDC2, HEXD, HLA-DMA, HLF, HNRNPA3, HSD17B8, HSF1, HSPA2, ID3, IFNGR1, IFNGR2, INO80E, IRF2, ITGA10, ITGA2B, ITPKB, JAK1, JARID2, KCTD10, KDM4A, KDM4B, KDM6B, KIF3B, KIFC1, KL, KLF7, LAG3, LHFPL2, LIME1, LIMK2, LPCAT1, LPIN3, LRRC1, LRRC73, LSM12, LY6G5C, LYL1, LZTS2, MAP2K4, MAP4K3, MAST1, MB21D2, MCM3AP, ME1, MED13L, METRN, METRNL, MFSD2B, MR1, MRPS22, MTFMT, MYO1C, NAP1L4, NCOA2, NDST1, NDUFA12, NFAM1, NFE2L3, NFKBIA, NHLRC1, NKD1, NLK, NOD2, NOLC1, NOXA1, NRIP1, NRM, NT5C, P2RX4, PANX1, PARVA, PBX2, PELI2, PEX7, PHAF1, PHF23, PHRF1, PIK3C2B, PIP4K2A, PIP5K1C, PKDCC, PLCL2, PLEKHA2, PLEKHF1, PLEKHG1, PLEKHG3, PLGRKT, PLXNB2, PLXND1, POU6F1, PPIF, PPIG, PPM1F, PPM1H, PPP1R15A, PPP4R2, PRCD, PRELID3B, PRICKLE2, PRIMPOL, PRKD1, PTH1R, PTPRE, PUM2, PYGB, QRFP, QTGAL, RAB31, RAB32, RAB3GAP2, RAB3IL1, RACK1, RAD9A, RAI1, RAP2A, RASA3, RASSF4, RBM33, RBP7, RFFL, RINL, RIPOR1, RNF44, RPL26, RSAD1, S100A6, S100P, SAMD14, SELENOT, SERGEF, SERPINB1, SFSWAP, SFT2D3, SGIP1, SGMS1, SH2B3, SH2D6, SH3BP2, SH3GL1, SHROOM1, SIK2, SIK3, SKI, SLC15A4, SLC22A4, SLC38A2, SLC4A1, SLC9A1, SNAPIN, SOBP, SOWAHC, SOX13, SPACA6, SPMIP4, SPTBN4, SRCIN1, STAG1, STARD13, STAT5A, STK24, STK32C, STK38, STK38L, SVBP, SYMPK, SYNGR2, SYNJ2, TBC1D13, TBC1D32, TBCA, TBL1XR1, TCF25, TENM4, TEX261, TGIF2, THBS4, THOC7, THUMPD1, TIPE2, TK1, TMEM120A, TMEM185B, TMEM37, TMEM88, TNFRSF4, TNS1, TNS3, TOMM20L, TOMM40L, TOP1, TPCN2, TPRA1, TRABD, TRAM2, TRIB1, TRIO, TRIP12, TTC21B, TTC36, UBR5, ULK4, UNC93B1, UQCR11, URB1, VPS18, VSIG2, WIPF1, YLPM1, ZBTB16, ZBTB39, ZBTB44, ZBTB7B, ZC3H4, ZCCHC12, ZFPM2, ZMYM4, ZNF148, ZNF354C, ZNF593, ZNF670, ZNF704, ZNF710, ZNF791, ZSCAN21

Column: 13059_2016_871_MOESM2_ESM.xlsx-Table_S6-Unnamed_2
Genes (402): AAR2, ABCA3, ABHD8, ACAP3, ACSS1, ACTA1, ADAP1, ADCY1, ADCY4, ADCY9, ADRA2C, AMBRA1, AMZ1, ANKH, ANKRD11, ANKS3, ANO8, APC2, AQP5, ARHGAP23, ARID3A, ARL4D, ARL6IP5, ASB2, ASPSCR1, ATP8B3, B4GALNT4, BAG3, BAHCC1, BCL9L, BFAR, BNIP3, BRSK2, BTBD2, C11orf87, C9orf50, CA5A, CACNB1, CALR, CAMTA1, CASKIN1, CATSPERG, CATSPERQ, CCDC134, CCDC177, CCDC33, CD164L2, CD81, CDC42BPB, CDC42EP2, CDC42EP4, CDH22, CDK2AP1, CEBPG, CELF3, CELF5, CFAP73, CHCT1, CHD7, CHRNA4, CLBA1, CLDN6, CLDND2, CLEC11A, CMIP, CNN3, CNNM4, CNOT6, CNP, CORO6, COX7A1, COXFA4L2, CRAMP1, CSNK1G2, CTSZ, CUL1, CYFIP1, CYGB, CYTH3, DCAF12, DCP1B, DCTPP1, DDAH2, DDX6, DENND6B, DESI2, DGKQ, DIP2C, DLGAP3, DMWD, DNAAF5, DNAH10, DNAJC5, DOK2, DRD4, DVL3, DYNC1H1, EFNA2, EFR3A, EMILIN3, ENGASE, EOGT, ERGIC1, ERI3, ESD, FAAP20, FAM110B, FAM120B, FAM20B, FAM53B, FAM78A, FASN, FBRSL1, FBXL18, FBXO2, FCHSD1, FCHSD2, FKBP4, FNBP4, FOS, FOXK1, FOXK2, FSCN3, FTO, FUCA2, GABRD, GALNS, GALNT9, GDF11, GLI2, GNA11, GNB2, GPRC5B, GPSM1, GRAMD1B, GRAMD2A, GRID2IP, GRK2, HAPSTR1, HCN2, HDAC4, HERC2, HIP1, HLF, HNRNPA3, HSPA4, IFT140, IGSF21, IL10RB, INMT, INO80E, INPP5A, INTS1, IQSEC1, IRF2, IRS1, JARID2, JPH3, KAT6B, KAZALD1, KCNB1, KCNH3, KCTD5, KDM4B, KDM6B, KIFC2, KLF16, KLF3, KLHDC8A, KLHL36, KRABD3, LAD1, LAG3, LAMA5, LASP1, LDLRAD3, LENG8, LGALS1, LIME1, LMTK2, LMTK3, LONP1, LPCAT1, LPIN3, LRFN3, LRIG1, LRP1, LRRC73, LSM7, LY6G5C, MAN1C1, MAP2K4, MAP3K1, MAPK4, MAPRE1, MAST1, MCAM, MCM3AP, MDGA1, MEGF11, MEGF6, MGMT, MICAL3, MIDN, MLLT1, MLST8, MROH6, MRPS22, MTFMT, MTSS2, MYL10, MYT1L, NAALADL1, NALCN, NAP1L4, NDST1, NEURL3, NFIX, NKAIN4, NOXA1, NTN3, NUAK1, NXPH4, NYAP1, P2RX4, PAK2, PANK4, PAQR8, PCGF3, PCYT2, PEX7, PFKP, PGAP6, PHRF1, PIEZO1, PIK3CD, PIP5K1C, PITRM1, PLCH2, PLEKHG1, PLXNA1, PLXNA2, PPM1F, PPP1R15A, PRDM11, PRELID3B, PRIMPOL, PRR35, PRRC2A, PRRT4, PSKH1, PTDSS2, PTPRE, PUS7, QSOX2, R3HDM4, RAB12, RAB32, RAB40B, RAB40C, RAD9A, RAI1, RASA3, RASSF4, RB1, RBFOX3, RBM33, RBP7, RCOR2, RER1, REXO1, RHOBTB2, RICTOR, RINL, RNASEH2B, RNF111, RNF152, RNF166, RPL24, RPL26, RXRA, SAFB2, SELENOO, SELENOT, SERF2, SETD1B, SF3A2, SFSWAP, SFT2D3, SFXN2, SGMS2, SH2B3, SH3BP2, SH3GL1, SH3PXD2A, SH3PXD2B, SIK2, SKI, SLC15A4, SLC17A7, SLC17A9, SLC20A1, SLC45A4, SLC49A3, SLC7A5, SLC8A2, SLC9A3, SLCO4A1, SLX9, SORCS2, SORL1, SPATA20, SPEG, SPTBN1, SRRM2, SSBP2, ST3GAL2, STAB1, STAC3, STAT5A, STING1, STK10, STK11, STK32C, STK38, SYMPK, SYNGAP1, SYNGR2, SYNJ2, TBC1D16, TBCD, TCEA2, TCF25, TEAD1, TECR, TET3, TFAP2E, TFAP4, THBS4, THG1L, TIMP2, TMEM132E, TMEM170B, TMEM184A, TMEM185B, TMEM82, TMEM88, TNKS2, TNR, TNRC18, TNXB, TOLLIP, TPCN2, TPRA1, TRAM2, TRIM26, TRIM47, TRIO, TSPAN32, TTC24, TTYH2, UBE2O, UBE3A, UBR3, UBXN10, ULK1, ULK3, UNKL, USP3, USP40, USP7, UVRAG, UXS1, VAC14, VASH1, VOPP1, VPS18, VSTM2B, WSCD1, XKR6, YWHAG, ZBED3, ZBTB46, ZBTB47, ZBTB7B, ZDHHC24, ZFPM1, ZFTA, ZMIZ1, ZNF277, ZNF292, ZNF358, ZNF469, ZNF48, ZNF579, ZNF593, ZNF664, ZNF697, ZNF787, ZNF843, ZNRF3, ZSCAN21

Column: 13059_2016_871_MOESM2_ESM.xlsx-Table_S7-Unnamed_2
Genes (343): AATF, ACAP3, ACMSD, ACTN3, ADAMTS16, ADAP1, ADCY4, ADRA2C, AHDC1, AK1, ALKBH4, AMZ1, ANK1, ANKRD11, ANKS3, AP2A2, AP5Z1, ARHGAP23, ARHGEF10, ASPSCR1, ATP1B2, ATP4B, ATP8A2, ATXN7L1, B4GALNT4, BAHCC1, BCL9L, BHLHA15, BLK, BRSK2, BSN, C11orf87, C1QTNF4, CA5A, CAMSAP1, CAMTA1, CAPN15, CASKIN1, CATSPERQ, CBFA2T3, CBX4, CCDC177, CCDC33, CCDC88C, CCNP, CD84, CDC42BPB, CDH22, CDK2AP1, CDKL5, CELF3, CHD5, CHD7, CHRNA4, CIT, CNOT6, CNP, CNTN4, CNTNAP1, COL27A1, COQ8A, CPLX1, CPNE2, CPSF1, CRAMP1, CREB3L2, CSF2, CSNK1G2, CTNND2, CYP46A1, CYTH3, DAB1, DAGLA, DAPK2, DBH, DESI2, DGKQ, DIP2C, DIXDC1, DLGAP3, DLGAP4, DMWD, DOK2, DSCAML1, DTX1, DUSP1, DYNC1H1, EBF1, EBF3, EFCAB9, EHD4, EIPR1, EOMES, ERGIC1, ESYT3, ETS1, EVL, FAM110B, FAM234A, FAM53B, FASN, FBRSL1, FBXL16, FBXL18, FBXO2, FGF14, FGF3, FMN2, FOXK1, FOXP1, GABRD, GAK, GALNT17, GALNT18, GALNT9, GFPT2, GLI2, GLIS2, GNPTG, GPRC5B, GPT, GRAMD1B, GRAMD4, GRID2IP, GRM4, GSX2, HCN2, HDAC4, HECTD4, HECW1, HERC2, HK2, IBA57, IFT140, IGHMBP2, INPP5A, INPP5B, IRGQ, JPH1, JPH3, KCNB1, KCNH3, KCNK9, KDM4B, KIAA1549L, KIF1A, KIF26B, KLF11, KLF13, KLHDC7A, KLHDC7B, KLHL21, KLHL26, KLHL29, KMT2C, KNDC1, KSR2, LAD1, LENG8, LIME1, LMTK1, LONP1, LPCAT1, LRFN3, LRIG1, LRP1, LRRC4B, LSM7, MACROD1, MAN1C1, MAP7, MAP7D1, MAPK11, MAPK4, MAST1, MCAM, MDGA1, MED16, MEGF11, MEGF6, METRN, MICAL3, MICALL2, MIDN, MROH6, MTCL1, MTHFD1L, MTSS2, MUC6, MYL10, MYO10, MYO5C, MYOM2, MYT1L, N4BP1, NALCN, NKAIN1, NKAIN4, NKD2, NR4A2, NRBP2, NUAK1, NXN, NXPH4, NYAP1, OLFM1, OR1J4, OTOF, P2RX4, PAK2, PAQR8, PCGF3, PFKP, PFN3, PHRF1, PIEZO1, PIK3CD, PIK3R2, PIP5K1C, PITPNM2, PKNOX2, PLCB2, PLCH2, PLEKHA2, PLEKHG3, PLXNA1, POR, PPM1F, PPM1H, PPP1R13B, PPP1R14C, PRAG1, PRR35, PRRC2A, PRSS27, PSD, PTDSS2, PTPRE, PYGO1, QSOX2, QTGAL, R3HDM4, RAB15, RAB40B, RADIL, RAI1, RASA3, RBFOX3, RBP5, REXO1, RGS7, RHBDF1, RICTOR, RNASEH2B, RNF152, RPH3AL, RPS6KA2, RTN4RL1, SART1, SELENOO, SEMA6B, SETD1B, SF3A2, SFRP5, SFSWAP, SH2B2, SH3PXD2B, SHROOM3, SLC25A4, SLC45A4, SLC7A5, SLC8A2, SLC9A3, SLIT1, SLIT3, SLPI, SLX9, SORCS2, SORL1, SPEG, SPTBN2, SRM, SRRM3, ST14, STK10, STK11, STK25, STK32C, SYMPK, SYT7, SYTL1, TAFA5, TAS1R3, TBC1D16, TBC1D9, TBCD, TCERG1L, TECPR2, TENT4A, TET3, TFAP2E, TIMP2, TK1, TLR9, TMEM132E, TMEM175, TMEM82, TMPRSS9, TNRC18, TNS1, TNXB, TOLLIP, TP53AIP1, TP73, TRIM47, TSNARE1, TTBK1, TTC24, TTYH2, TUBB2A, TUBB3, UBTD2, UBXN10, ULK1, UNC13A, UNC13C, UNC79, UNKL, UPF1, VAC14, WSCD1, WSCD2, XAB2, ZBTB35, ZBTB42, ZBTB46, ZDHHC24, ZFPM1, ZFTA, ZHX2, ZNF579, ZNF787, ZNRF3

Column: 13059_2016_871_MOESM2_ESM.xlsx-Table_S9-Unnamed_2
Genes (395): AASDHPPT, ABCD1, ABI3BP, ABRACL, ACBD3, ACKR3, ADAM19, ADAP1, ADGRL3, AGA, AGPAT5, AGRN, AKAP10, ALKBH7, ALPL, AMBRA1, ANK2, ANKH, ANKRD11, ANXA2R, AP1S2, AP2A2, AP3B1, AP3B2, APC2, APCDD1, APLN, ARAP2, ARAP3, ARHGEF10, ARHGEF28, ARHGEF9, ARID5A, ARIH2, ARMC3, ARPC3, ASH1L, ASPSCR1, ATF7IP, ATG2A, B4GALNT4, BAHCC1, BCL6B, BCORL1, BDKRB1, BICC1, BMPR1A, BNIP3, BRD4, BRSK2, BTBD2, CACNA1E, CACNA1F, CALM2, CAPN1, CARHSP1, CCDC47, CCDC82, CCND2, CCNF, CD81, CDC123, CDC42EP2, CDK2AP1, CDS1, CFAP20DC, CHCT1, CHD7, CHURC1, CIAO3, CIMAP3, CLASRP, CLCN4, CNNM4, CNOT2, CNOT6L, COLEC12, CPNE9, CPSF1, CPTP, CRACDL, CRB2, CRIM1, CRISPLD2, CUL3, CWC15, CWC27, DAAM1, DAPK2, DCHS1, DDAH2, DHRS11, DIP2C, DLEU7, DLGAP2, DLL1, DNAJC6, DNASE1, DOCK1, DOCK6, DOK6, DOT1L, DPYD, DRD4, DVL3, DYNLT4, EBF4, EFHC2, EFNB1, EIF2S1, EIPR1, EMC2, EPAS1, EPHB6, EPS8, ERGIC1, ERI3, ETFRF1, ETV6, F10, FAAP20, FABP4, FAM131C, FAM177B, FAM20B, FAM20C, FAM241A, FAM50A, FARP1, FCHSD2, FGF9, FHIP1A, FILIP1, FMN1, FMO1, FNBP4, FOXK1, FOXK2, FOXN3, FREM2, FRMPD4, FSD1, FSIP1, FUT4, GAK, GMDS, GNA12, GNB1, GPRIN3, GRK2, HAS2, HAUS6, HCFC1, HDAC4, HLX, HSD17B12, IFNGR1, IL1R2, IL21, INPP5A, INTS3, IRF2, ITGA5, ITPR2, JADE2, JAK1, JAKMIP3, JAZF1, KANSL1L, KAT6B, KCNA3, KCTD1, KDM4B, KDM6B, KIAA1210, KIDINS220, KIF13B, KIF6, KIFC1, KLF11, KLF3, KLF7, KMT2C, KRT7, LAG3, LASP1, LGALS3, LIF, LMBRD1, LMF1, LONP1, LPGAT1, LRFN3, LRIG1, LRRC58, LZTS2, MACROD1, MAEL, MAFK, MAGED1, MAP2K6, MAP7D3, MCCC2, MED12, MGARP, MGMT, MIER2, MLLT3, MOSPD3, MRTFB, MTA1, MTHFD1L, MTM1, MYO10, MYO1D, NALCN, NALF1, NALF2, NAPB, NAV2, NEK7, NFIX, NINJ1, NODAL, NOTCH4, NOXA1, NR2F1, NSMCE1, NT5C1A, NTMT1, NUP93, OBI1, OLFML2B, P2RX7, P4HB, PABPC1, PARP10, PAX6, PBX1, PCGF3, PCMTD1, PCYOX1, PDZD4, PEX14, PGK1, PHACTR1, PHF3, PIEZO1, PIM2, PIP5K1C, PLP2, PLS3, PMEPA1, PMM2, POC1B, PPM1H, PPP1R10, PPP1R14B, PPP1R3F, PPP2R5E, PPP4R2, PRELID3B, PROCR, PSKH2, PSME3IP1, PTDSS2, PTN, PWP2, PYGB, R3HDM4, RAD21L1, RAF1, RASA3, RASAL2, RER1, REXO1, RHOBTB3, RIF1, RINL, RNF103, RNF220, RORA, RPL37A, RSPH3, SACK1H, SAP25, SBNO2, SECTM1, SELENOT, SEMA6A, SERTAD2, SFT2D3, SGCZ, SGSH, SH2B3, SH3BP4, SH3GL1, SH3GLB1, SH3PXD2A, SH3PXD2B, SH3RF3, SKI, SLC19A1, SLC24A2, SLC24A5, SLC25A43, SLC66A3, SLIT1, SLITRK5, SMAD3, SMPDL3A, SMU1, SORL1, SPATS2, SPEN, SPTB, SRCIN1, SSU72, STARD6, STK32C, STX18, STXBP4, SYCP2, SYDE1, SYNGR1, SYNJ2, TAAR5, TADA2B, TARDBP, TASOR, TBC1D1, TBC1D16, TBC1D19, TBKBP1, TCERG1L, TCIM, TENM4, TIFA, TMEM185B, TMEM26, TMEM263, TMEM88, TMTC3, TNFAIP8, TNFRSF4, TNS3, TOMM20, TOMM40L, TOX, TPCN2, TRAM2, TRIM26, TRPM1, TRPM6, TRPS1, TTC33, TTC7B, UBE2E2, UBL4A, UBR3, UNC5A, UNC93B1, UNKL, USP40, USP49, UTP23, VASH1, VPS37B, VPS52, WAC, WDR48, WDR86, WWC3, XRCC5, YWHAG, ZBTB12, ZBTB47, ZBTB7B, ZC3H11A, ZCCHC12, ZFAND3, ZMIZ1, ZNF143, ZNF185, ZNF296, ZNF329, ZNF423, ZNF469, ZNF697, ZNF710, ZNF827, ZNF843, ZSCAN23, ZSWIM4, ZSWIM6

Column: 13059_2016_871_MOESM2_ESM.xlsx-Table_S10-Unnamed_2
Genes (426): AASDHPPT, ABHD8, ABR, ACBD3, ADAP1, ADCY9, ADGRA1, ADRA2A, ADRA2C, AFG1L, AIP, AKAP8, ALOX5, AMOTL1, ANKRD11, ANKS3, ANO8, AP5Z1, APC, APLN, APPBP2, AQP2, ARFGEF3, ARHGAP23, ARHGAP29, ARHGEF9, ARID5B, ARMCX1, ARSG, ASPNAT, ASPSCR1, ATAD3B, ATP6AP1, ATP6AP2, B3GNT7, BAHCC1, BCL2L10, BHLHA9, BIRC6, BLTP1, C11orf87, C1GALT1, CABLES2, CALHM1, CALHM3, CAMSAP2, CAMTA1, CAPN15, CARMIL2, CARS2, CASD1, CASKIN1, CASZ1, CBFA2T3, CCDC17, CCDC83, CCDC88C, CCKBR, CCN2, CCNL1, CDC34, CDC37L1, CDH2, CDH23, CDKL5, CDT1, CDX1, CELF3, CFAP298, CFAP46, CFAP73, CHD5, CHD7, CHERP, CHRM1, CHRNA4, CHRNB2, CHST6, CIMAP1D, CLASRP, COL6A1, COMMD3, CPSF1, CPTP, CRISPLD2, CSNK1G2, DAPK3, DDAH2, DDX10, DEAF1, DENND2A, DGKQ, DHH, DHRS7B, DHX15, DIP2C, DIPK1A, DOC2A, DOCK11, DOCK4, DOT1L, DPP9, DPYSL2, DTD1, DVL1, DVL3, DYM, DYNC1H1, EBF3, EBP, EEPD1, EFNA5, EFNB1, EFR3B, EGFL8, EHD1, EIPR1, ELOVL5, EPAS1, EPCAM, ERICH1, ESYT3, EXOC2, EXOC3, FAABTP, FAM171B, FAM50A, FAM53B, FAN1, FARP1, FARP2, FASN, FATE1, FBRSL1, FBXO42, FNIP2, FOXK1, FRMD8, FTO, GAK, GALNS, GET4, GGN, GGT7, GLI3, GLIS2, GNA11, GNA12, GNPTG, GOT1, GPR68, GPRIN1, GRAMD4, H2AX, HCFC1, HCN2, HDAC2, HDAC4, HELZ, HERC1, HERC2, HLA-DOA, HOMER1, HS6ST1, HTT, IDUA, IFNGR1, IGFBPL1, INPP5A, IRS2, IWS1, JAM3, JARID2, JPH3, KANSL1, KANSL2, KAT7, KCNA10, KCND1, KCNK15, KCNK3, KCNT1, KCTD9, KDM4B, KIAA1210, KLB, KLF13, KLF3, KLHDC4, KLHL21, KLHL34, KLHL40, KNDC1, KRABD3, LAG3, LAGE3, LAMA5, LARP4B, LIG1, LIMK2, LLGL1, LMF1, LMO4, LMTK2, LNX2, LOC728743, LONP1, LPCAT1, LRPAP1, LRRC3B, LRRC4B, LSM4, LTBR, LZTS2, MACROD1, MAP1B, MAP3K10, MAP7D1, MAPK13, MAPK4, MBD3, MBTPS2, MED13L, MED21, MEX3A, MGAT4A, MIDN, MIIP, MOB1B, MORN1, MORN3, MSANTD3, MTMR1, MTUS2, MUC6, N4BP3, NACC1, NBEAL2, NHS, NKAP, NLRC3, NOXA1, NPBWR2, NRROS, NUDT10, OSBP, PABPC1, PAPOLA, PAQR8, PCGF3, PCNX2, PDZD4, PFKP, PHF13, PHRF1, PIEZO1, PIK3R2, PITPNM2, PLEKHM2, PLK5, PLOD1, PLP2, PLXNA3, PLXNB2, POLD3, POLRMT, POMGNT2, PPM1D, PPM1H, PPP1R3F, PPP3R1, PRICKLE3, PRKCE, PRRC2A, PRTFDC1, PTDSS2, PTPN9, PTPRG, PXDN, R3HDM4, RAB39B, RAB9B, RASA3, RB1, RBFA, RBM3, RBM4B, REEP6, RGL1, RGS6, RHCG, RHOT2, RNF126, RORA, RPL24, RPS4X, RPS6KA2, RPS6KA3, RUFY2, RXRA, RXRB, S100A2, SBNO2, SCN8A, SEMA4C, SEMA6B, SF3A2, SFSWAP, SHROOM2, SHROOM3, SKI, SLC16A8, SLC25A29, SLC25A32, SLC2A4RG, SLC38A10, SLC7A5, SLC8A2, SLITRK4, SLITRK5, SLX9, SMC5, SMPD3, SND1, SNX8, SOWAHD, SP2, SPEG, SPG7, SPIRE2, SPOCK1, SPTBN2, SRD5A3, SRM, SRRM2, SRRM3, SRSF3, SRSF7, SSC5D, SSU72, ST14, ST18, SUPT7L, SYNGR3, SYNJ2, SYT8, SYTL1, TAOK1, TBC1D12, TBC1D16, TBC1D24, TBCD, TCERG1L, TDRD12, TEAD1, TERB1, TFAP2E, TFAP4, THAP3, THBS4, TIAM1, TM9SF4, TMEM132E, TMEM184C, TMEM240, TMEM82, TMLHE, TMPRSS9, TNFRSF4, TNRC18, TNRC6A, TNXB, TOLLIP, TOP6BL, TP73, TRABD, TRAM2, TREX2, TRIM44, TRIM46, TRIO, TRRAP, TSC22D3, TSNARE1, TSPAN12, TSPAN5, TTBK1, TTC36, TTYH3, UBE3C, UNC13A, UNC13C, UPF1, UPP2, USP28, UTS2R, UVSSA, VANGL2, VASH1, VIPR1, VPS4A, VTA1, WDR90, WFIKKN2, WRAP73, WWC3, YWHAQ, ZBTB12, ZBTB17, ZBTB45, ZCCHC12, ZFAND3, ZFPM1, ZFR2, ZFYVE28, ZKSCAN1, ZMIZ1, ZNF185, ZNF296, ZNF329, ZNF469, ZNF521, ZNF579, ZNF704, ZNF777, ZNF831

Column: 13059_2016_871_MOESM2_ESM.xlsx-Table_S11-Unnamed_2
Genes (281): ADAMTSL3, ALDH1L1, ALG12, ANKRD11, ANKRD23, AP2A2, ARHGAP22, ARHGAP44, ASCL2, ASPSCR1, ATP6V0E1, ATP8B3, BAHCC1, BCL9L, BRD4, BRSK2, BSN, BTBD2, C14orf132, CAPN15, CARD11, CARS2, CASZ1, CBS, CCDC12, CCDC88B, CCNF, CD81, CDC34, CDC42BPB, CDH23, CDR2L, CEP104, CHADL, CHD7, CHGB, CHN2, CLEC18B, CLYBL, CNTNAP1, COL4A2, CORO2B, COX10, CPEB3, CPLX1, CRISPLD2, CRYAA, CSMD1, CTCF, CUL1, CYP26B1, CYTH3, DAB2IP, DAP, DCAF1, DEAF1, DENND3, DGKQ, DHX34, DHX58, DLGAP3, DNAAF5, DNAH1, DNAH17, DNAJB6, DNAJC17, DNAJC27, ECI1, EHD1, EHD4, EMILIN1, ENKD1, EP400, EVL, F2RL3, FAM131C, FARP2, FASN, FAT2, FBRSL1, FBXL16, FBXL19, FHAD1, FOXK1, GABRD, GABRG3, GAK, GALNS, GALNT9, GDPD5, GEMIN4, GET4, GGA2, GIGYF1, GNA11, GNB3, GPAT4, GPR148, GPR20, GPR35, GPR55, GPR68, GRAMD1B, GRID2, GRK5, GRM4, GUCA2A, GYG1, HSPG2, IFFO2, IKZF1, IL16, INPP5A, INPP5B, IRGQ, JAKMIP2, JARID2, JPH3, KBTBD11, KCNK9, KDM4B, KIAA1549L, KIF26B, KIF5C, KLHDC7A, KLHL33, KRTAP11-1, LCP1, LDAF1, LMAN1L, LMF1, LMNB2, LMNTD2, LPCAT1, LRFN2, LRP1, LRWD1, MACROD1, MACROH2A2, MCF2L, MED16, MEDAG, MEGF11, MEGF6, MGAT5, MICAL2, MICAL3, MIS18BP1, MLLT6, MORN1, MRC2, MTA1, MTCL1, MXD4, MYT1L, NBEAL2, NCLN, NEURL3, NLGN2, NSUN2, NTM, P2RX4, PAG1, PAX5, PCGF3, PCSK9, PCYT2, PDK2, PDZK1, PEX14, PFAS, PFKP, PHETA2, PIP5K1C, PKNOX2, PLD2, PLEKHM2, PLXNA2, POLR2H, POLR3E, POMGNT2, POU2F2, PRAG1, PRKCH, PRPF8, PRRT1, PTDSS2, PTPN23, PTPRG, PYGB, QTGAL, RAB40B, RASGEF1C, RBFOX3, REXO1, RIMBP2, RIMS3, RIN1, RNF4, ROR2, RPH3AL, RPS6KA2, RRAGD, SACK1F, SAMD14, SART1, SCUBE1, SEMA4C, SH3BP4, SH3PXD2A, SHANK3, SKI, SLC16A5, SLC43A2, SLC52A2, SLC8A2, SLIT3, SNN, SNRNP70, SNX8, SPNS3, SPOCK2, SSU72, ST14, STAB1, STK10, STK11, STN1, STOX2, SYNGR1, SYNPO, TAMALIN, TAS1R3, TBC1D1, TBCD, TCF25, TELO2, TENM4, TG, THOP1, THRSP, TIAM1, TIGD3, TK1, TLCD3B, TMED6, TMEM175, TMEM266, TNRC18, TNXB, TPCN2, TPM4, TRAF2, TRAPPC12, TRIM68, TRNP1, TRRAP, TTYH2, TUBA8, UBASH3B, UCKL1, UPB1, URB2, VPS18, VPS45, WDR86, WIPF3, WNK2, XKR7, XXYLT1, ZBTB46, ZC3H3, ZFR2, ZFYVE28, ZNF445, ZNF454, ZNF521, ZNF556, ZNF827, ZNF862, ZP2
